Paper: PMC6349455 (part 2 of 2)
Source: Rummagene, which extracts columns of genes from supplementary tables. Genes are given as human symbols even where the study used another organism, and not in the table's order.

Column: oncotarget-10-277-s006.xlsx-f-Gene_refGene
Caption: six clones are differentiated by ten unique groups of genomic alterations (Figure 5A, a–j; **Supplementary Tables 6**)
Genes (315): PTPRS CCDC39 SPATC1 HTT FAT2 BCL11A TACC1 KNL1 MAML1 MEF2C CREB3L3 PTCHD1 KREMEN1 BCAM MEPE KBTBD6 C2CD5 HYOU1 PPP1R9A C5orf52 PCDHGB5 FAM117A PCDHB8 SCAMP4 MCM3AP CGREF1 KNDC1 MUC17 ATP6V0A4 SPPL2C LRRTM4 MRPS25 SLC6A19 RNF17 ZNF404 MUC21 CUBN TRPV6 PPP1R3A KRTAP10-10 ZNF729 PCLO CPLANE1 ZBTB8B RAB40C H3C13 NOBOX MPC1L PNLIP PCDHGA4 DNMBP COASY MX1 PKN1 IRX2 MRC2 KLK5 TECPR1 CLEC18B ATP7B DMBT1 HSPA1L MYO10 KMT2A PCDHA10 PLEKHH3 LCORL ADGRA1 ADAMTS7 KEL CERS4 WNK3 NPIPB8 EHMT2 INTS6 RGCC FOXI1 RBFOX1 SCUBE3 HYDIN SCRN2 ACSF3 ANO3 GCNT4 HLA-DOA MAP3K15 ABHD15 RTN4 SLFN13 POLN KRT40 DCAF8L1 SI PTBP3 FRG2B RPGR TRIM24 NXPE1 FAM193B DGKK MUC16 SLC5A3 PTPRN2 JUND RHOBTB3 SPOP HERC2 SLC12A7 SAAL1 SPATA31A6 HEATR6 RFX8 ADAMTS2 ARHGAP27 SLMAP ABCG1 PCDHGA3 CYFIP2 RAI2 COIL ANKRD26 MXRA5 RDX CTBP1 CHRM2 HAGHL NCAPD3 ZNF626 TENM2 KIAA1210 SEMA5A AXDND1 GARIN3 SLC35A2 ATP10B TRIM6 CENPC S1PR4 HAVCR1 GRM3 ADRA1B KPNA7 FLNC SLC34A1 ASNS ZC3H7A SPEF2 PTPRE WAS UBALD1 MPDZ POLD3 COL2A1 FREM2 TUBG1 IFT46 SLC16A5 CNKSR2 PMFBP1 PBLD NEK7 TDRD6 PODXL GALNT17 TNFRSF21 DMXL2 INSR ADAMTS12 EDIL3 PCDHA3 FANCB CLDN14 VCX3B PRDM6 CNOT3 ZNRF4 SCN8A C9orf43 OR9A4 LGI1 CDH19 SPATA22 SLC22A23 STK24 LRTM3 MET MUC3A PRR29 KRT24 TPK1 USP9X ZAN KRT20 CKAP2L REV3L SOWAHA MCPH1 ATRNL1 ASZ1 CYP4F8 POFUT2 STRBP ABCB8 APCDD1L CALR3 PRLR SEMA3A OR12D3 PKD1L3 CNOT8 GOLPH3L EDDM3A DIP2C SORCS2 OXGR1 FMN1 RBM34 OLFM4 OR2A5 CATSPERT SLC6A18 TBCD LAMB4 SPIRE1 EVPL TIAM1 PRPF19 THOC1 CCNB3 SH3PXD2B ZNF579 RIMOC1 FZD2 CYB561 OR7E24 MROH2B CPA4 ZC3H14 MUC12 URB1 CHRM5 OR2F2 PCDHGB6 SCAND3 ZNF143 SMG8 MED22 ZNF354B BLTP1 GARIN1A HTR5A EPB42 LIFR NMT2 C21orf140 CNTNAP4 ORMDL3 RIN3 TIMD4 SCN11A PCNT EML5 SPAG7 PCDHB4 CHL1 NRG1 TACC2 PWWP3B NOTUM AIRE NSD1 DST ZNF365 RNF215 ZNF98 ASB16 TRPC5 ACACB SERPINB11 LCA5 PRSS1 MISP CPED1 UBA1 TRPM2 CELF6 GABRG2 ANKRD33B IDO2 ALKAL1 NUP210 KCNK16 HDAC10 POTEI SLC25A37 MORC4 COCH SLC35F2 FAM162A GRIPAP1 DNAH8 UNC5D PCDHA6 SPATA32 NLRP7 TNXB POM121 SERPINE3 MCF2L2 DNAH11 C6 SLC20A2 PDIA2 LRRC19 DOCK2

Column: oncotarget-10-277-s006.xlsx-g-Gene_refGene
Caption: six clones are differentiated by ten unique groups of genomic alterations (Figure 5A, a–j; **Supplementary Tables 6**)
Genes (545): ABCA1 CNOT4 BPIFC OR51F1 ATP13A5 C5AR1 TOGARAM2 ARHGAP33 PGK2 MAP4 JAKMIP1 RASEF CLEC4F BTNL3 TAS1R2 NPC2 PLCL2 LHX9 PRCC ITGAL LRP1B KCNJ5 PRKCB OBSCN OR2T27 RPS6KA2 STAC2 FAM47C NWD1 ALPK3 ADGRF4 UBE2Q2 SENP5 PALM3 TTLL11 ZFYVE9 TBC1D8 OR5V1 WDR27 GPR61 TRIM43 DNAH3 UBIAD1 GRIN3B FBXO30 CHST1 ZNF296 ITGAD CFH SALL1 MAGEE1 ZNF211 FMO3 ANXA9 PROC IL4R TTN ARID1A MNDA KCNH5 CEMIP2 ADCY8 WNK4 ING3 OPRK1 PCNX1 EPB41L2 CCDC14 ATP13A3 SNAP91 DPYD EPHB2 PLD5 KRT32 FCRL1 MMP27 SGO2 GH1 ACAP3 DDI2 ATP1A2 RASGRP4 SACK1C CFAP221 PLSCR5 MARCHF10 HIPK1 TIMCC MYT1L TRIM14 OTOP1 EML1 TCP11 HMGB1 CBLC SARDH AFDN LGR6 PRPF40A OR2B11 CT47B1 SLC4A11 TNFRSF13B PPM1A HMGN3 TICRR RIMS1 CABP1 C1QTNF9 ERP27 COL11A2 C6orf136 TMEM179 GALC KDF1 PRKACG TSNARE1 PI4KB C10orf71 MYH4 ZNF142 NECTIN2 ACTR5 WNT9B BNIPL PSG8 ANKS1A DNAH10 ATP9A TAAR9 MYH8 CCDC39 VIRMA RIPK3 DHRS2 CR1L RASIP1 TRERF1 LINGO4 CA4 FANCM UNC79 OIT3 BMP5 CGB1 RGS6 RCAN2 CCDC144A CIC BCL11A IQCE UGT2B15 FLNC SYNE1 STEAP2 FGD2 HEPH PLAGL2 ZNF26 CNTN5 FREM1 ZAN ADAMTS18 TMCC2 ZNF333 TRPM2 HIVEP1 OR4B1 USH2A HCFC1 RSPH6A LCA5 VWDE ANKRD24 TMC5 JDP2 VEGFC DIO2 KIF3C ARHGAP44 MROH7 USP43 C12orf43 POM121L2 PPP1R3A ZBTB46 RCC2 RYR2 LAD1 LRCH2 ELL ZNF160 STK36 SLC9A2 PHF14 MAGI1 TUBA3C PPL KIFC1 SCUBE3 LRRC8C ATP6V0B MCOLN1 COL6A5 FBLN7 PIGS DGKK SEMA4D MYH7 QNG1 PCLO KIF2B MYO6 DCAKD LILRA2 PADI6 ERN2 PEG3 PCDHAC1 STAB2 MAOB OR4C46 ZNF534 C16orf78 TTC22 UXS1 RHPN2 PRDM10 DNAH7 FAT4 SLC9C2 CACNA2D4 SCGB2A2 IMPA1 NDEL1 ZFHX2 ODAD2 ARHGAP29 ZNF831 GALNT8 GJA8 ZFPM2 MYLK2 BPIFB3 FCGBP OR8B2 LMTK3 TOPAZ1 INO80D TBX21 TARM1 ZNF680 SLFN11 MTERF2 ZBTB16 GNAT2 CDH7 ZNF536 TSPEAR PRG4 ZFAT DNAH5 PARP4 BATF3 BRINP2 SULF1 GARIN4 GSTM2 PRAMEF4 MARF1 SLC8A3 CHD8 GBP3 C1orf94 IMPA2 NOS2 TSHZ2 SCN10A NRDC SPATA31A6 TRIM29 ADCY5 OR2L5 KDM5D CFAP52 LRP2 OR2C3 HSP90AA1 GSG1L PDXK EFCAB13 SLC9A4 OR13C3 EFS PTPN21 SKA3 SPHKAP SEMA3E SPTA1 RBM23 LYST SRRM4 AFF3 SLC35G3 SPEG OR4N2 CDH10 MORC4 TRPV3 B3GALT1 ATAD3B GNB1L GALP RAB44 TMEM106C PRKD2 CLIP4 RYR1 SLC29A1 ARHGAP39 PIK3CB ABLIM3 ZNF681 MUC16 CDH8 ATP13A4 ZNF584 CLPTM1 TCHHL1 OTOF UGT2B28 MEI1 PCDHA9 MTM1 NFIC OR6T1 HSP90AB1 ZC3H12C DHX33 KCNC1 OR2W3 ALPL SLC52A3 KCNQ5 PLEKHG5 SPTB FBLIM1 MBL2 ERF ADGRV1 ARHGEF11 CIMIP4 FAM181A FAM3D FSTL4 RAB3B CASP9 NSUN4 CABS1 CD163 RAD51B ZNF334 PRX DNAH8 PLEKHD1 FBRSL1 TFR2 RABEP1 CNTLN OR10Z1 ZNF43 GOLGA6L6 ALDH8A1 CYP4F3 FUT9 PYGL ZNF597 KIAA1210 RTL1 RBP3 PGLYRP3 TTBK1 CCDC88C ARPP21 PXDN MXRA5 FBXW2 C6 XAF1 CSMD3 IFNA2 FNDC1 TMEM82 MATCAP1 MUC2 ATMIN TCL1A MGAM TMEM132B XKR4 ASTN2 TTLL7 TEC KCNN3 PPP4R4 PLPP2 SH2D3A ZNF577 MAPK13 CLMN APOB TNFRSF18 VWA5B1 ZNF280B RGL4 ADAD1 EP300 VPS13D OR5H14 COL14A1 OR1M1 PDE9A WNK2 NLRP4 LEFTY1 SIRPB1 RASSF5 GPATCH8 PPIAL4G FAM3B SIGLEC5 S1PR1 PCBP3 VASH1 NPAP1 SLC5A4 EEF1A1 SNTG1 DAB1 ITGB4 BFAR CD109 BRINP3 PTPRT PTPRC TRANK1 CSMD2 FFAR1 DNAI7 C1orf116 FLG AKAP13 CYP7B1 IRF2BP1 ANK3 GPR50 NPEPL1 SELE CPED1 GRM3 INTS6L TRIM46 RBBP6 KREMEN2 SLC22A16 STYK1 FLT1 NLRP2 PDSS2 SMOC2 EYS TEDC1 GAPVD1 RABL6 INSR ITSN2 SIM2 KDM4B KIDINS220 SOCS4 SHKBP1 DHX34 RAP1GAP2 UNC80 NRSN1 IGF2BP1 ASPG PRDM9 NBEAL2 CSF1R SPATA31C1 GPR161 PLA2G4F SLC35F3 OR10G2 PABPC3 AAK1 TENM2 MLIP OR6K3 FOLH1 SCN1A SMARCD2 LRRC4B ZNF483 GFOD2 SLC26A4 PIGC OR6F1 MUC17 DEF6 DSP TMEM260 ACTL7A COL21A1 ACSM2B PAX7 PKHD1 NCOA2 DST TRHDE CSHL1 PEAK1 CNTNAP5 PCNX2 CEACAM5 IL1R2 NR2F6 SIX2 CPNE6 CDH9 GOLGA8M MYH6 RBAK KNCN NOP53 USP15 MMEL1 TNXB HS3ST2 PSMB2 LGALS14 TNFSF14 HNF1A RBMXL3

Column: oncotarget-10-277-s006.xlsx-h-Gene_refGene
Caption: six clones are differentiated by ten unique groups of genomic alterations (Figure 5A, a–j; **Supplementary Tables 6**)
Genes (432): PADI1 NOL8 MORC2 ALDH2 ODAD2 MUC2 MAP4 ATP13A4 OLFM3 SPO11 TMEM131 UPK1B ZCWPW2 PDE4DIP ADARB2 GALNT15 XDH UBE3C TTLL9 SP140 GRIK5 PATL1 ANKRD26 ABCC1 GON4L ANKH MUC16 RYR1 HEMGN JAK1 CTAGE15 SETD5 PER3 PEX5L VWA5B2 ALS2 DSG4 CEP162 SAMD7 TAS2R1 CES5A ARMC6 LRP2 PLA1A DACH1 OTOG RGSL1 TMEM63A AADAT SLC6A5 NKAIN2 SEMA5A CDC20B ADAMTS20 ZNF831 NLRP12 AGTPBP1 NCKAP1L UGT2B11 CFAP96 COL8A1 LRRC31 NHLRC3 KLRC1 ALDH18A1 NLRP11 EIF2AK3 TRDN MAP3K10 MUC12 COL15A1 ZFC3H1 SREK1 UNC79 RYR3 LEPR CBLN4 PCSK7 VCX3B MEST CTAGE6 TMC2 CEP192 OR4M2 BBX RIMS1 DCTN4 GALNT16 POTEM CACNA1B ARHGAP26 THAP6 FYRD1 CNTN4 PPP1R10 KLHL13 FAAH2 WDR25 TEX55 ABCA12 OR4K5 TRPM6 THEMIS TRPV4 NPIPB6 COL5A1 C19orf18 PTGDR SRL GALC NUAK2 CFAP44 SPEN PCSK1 ACAN NPIPB3 SYT15 MMP14 N4BP2 WNT7B TPTE NPFFR2 SDK1 P3H2 KRTAP5-10 CLVS2 SLC45A1 DAPK2 MICAL3 IPO5 FBXL5 TDG ARHGEF5 SLC9D1 COPZ2 SLC25A51 CEP70 LRP1B NPIPB4 CARMIL2 CCDC74A SLC35F2 ZNF322 MGAM WASHC1 ZNF729 TRMT9B BRCA2 MCTP2 KIF16B MME AGAP5 MYH4 POMT2 SLC9A9 PDXDC1 CACNG7 MDGA2 KMT2C COL4A3 CACNA2D4 PXN TUFT1 POC1A FSIP2 MGAT5B TDRD5 CMBL SECISBP2 CDKL5 MAGI1 CCR4 FRMPD2 POLN TRPC7 RPH3A DOCK3 FRG1 PRIM2 ZNF658 EXOC6B CEP170 TSPY2 CBLB TLN1 CAPN13 LRRK2 ROBO2 INF2 SBF1 DZIP1L GOLGA6L6 SLC25A13 STXBP4 OR1D5 AMZ1 ITIH3 DNAH3 LDHD TBC1D10A DGKG CEP290 PPIL3 ELP6 LAMA1 SLC4A10 STXBP5L RETNLB MEI1 TRIM42 SPTLC1 KRTAP10-2 MYO3B FGG MAP3K5 NLRP13 IL18 IL18RAP PHF20 C9orf50 KHDRBS2 APPL1 SERPINI1 CYP2C18 GPRIN2 SUGCT EFTUD2 FRG2C HRNR PRSS37 ROCK1 ANKRD36C AK9 ANKRD18A C5orf15 SFTPA1 VAV2 GPRC6A ANKRD36 ACOX3 LILRB5 PDE7B TCP1 ZAN PABIR2 PRAMEF1 GLRX2 TRERF1 GOLGA6L2 ZNF626 NOX1 ZNF708 ZFYVE16 ACSS3 MUC4 ZNF470 NUP50 SCN11A NUTM2B AFF1 ZNF479 TRIM64 FAM149A EPB41L1 SLC44A2 NBPF3 TPTE2 ACBD7 SLC25A28 BMPER BPIFA3 KLK2 ACTN3 ENTPD3 CEACAM4 CFAP20DC OR4Q3 MYRF CCDC158 DNAH8 PAPOLG APBB1IP LOC102724197 CNTN5 GGT5 SF3A3 IKBIP TAF7L OR10G4 MYLK CDH8 PRKCQ MACROD2 ECE2 OR6Y1 SPATA31A1 UGGT2 VWDE ZNF385D FCAMR OR2T2 FLG2 NPIPB5 CS PTGS1 ZP3 DNAH12 ZNF804A ZMPSTE24 PGA3 SAMD4A CNOT1 BCL7B HYDIN FERMT1 PRKCG PACS2 CDK1 ZNF257 SEMA5B APOBEC3F ABCD4 MAP3K7 POTEJ NEUROD4 PPT2 CACNA1I TBC1D15 MUC20 XYLB FOXD4L5 LDB3 TRIM64B COL11A1 MAP4K3 SLC9A4 ZNF737 TBX1 SLC22A13 PSG1 CYRIA ITGA9 LRBA RAD54L2 RFPL4AL1 WASHC2C PNLIPRP1 RIPPLY2 DAB1 SLC1A2 ATG2B LRRC3B GUCY1A2 DNM1 OR2A5 CCDC180 IL24 CA1 SLC9A2 TRAPPC10 BAAT SLC6A1 KRT75 FARSB MPP7 DLEC1 NQO2 EPHA3 NXPE3 ZNF365 EPHA6 IDO1 ABCA1 IFT80 SLC12A8 TENM4 ZNF705G ANKRD29 TNIP3 SSBP3 ATM IL36B IFITM3 CCDC141 STRBP HBG2 CAPS2 EPHX4 TTC3 FMO1 ADAM23 SINHCAF OR51L1 DNAH7 GZMA MGA ZKSCAN5 PAX2 OPA3 MAP2 OR4N2 NOL9 TNFRSF10A GRM7 CHST14 LVRN IL26 ITGAX CFHR3 STAB2 TTC1 PRRC2B ADGRV1 MROH7 OTOGL MAPK6 DMRTC2 OR2T35 NELL1 ZNG1B ATP8A1 FCN1 TLE2 CDK15 CTNNA3 OR2T8 RBM48 SMAD2 ALCAM ADAM33 SNTG2 OCIAD1

Column: oncotarget-10-277-s006.xlsx-i-Gene_refGene
Caption: six clones are differentiated by ten unique groups of genomic alterations (Figure 5A, a–j; **Supplementary Tables 6**)
Genes (598): AGBL1 ADAMTSL3 PCDHA8 SNX32 FLT4 DOCK4 OTOF OR11L1 ISLR2 EPHA6 ZNF680 MYH7B VIM FLI1 PHTF1 SPATA20 PGLYRP2 PLEKHA7 FAM81A SCFD2 EYA1 TRANK1 GIMAP7 ZNF648 HCN3 DPRX MMP17 KLHL13 THSD4 SEL1L2 IVD LRP4 GALNT5 CLPTM1 TXNDC8 UBE2D3 PLIN4 KASH5 ZFHX4 SMUG1 PKHD1 ACSM4 CFAP299 FYN HAO2 LRP2 TTC24 NIT1 TMEM267 MRGPRX1 ARFGEF3 SLC12A4 MCTP2 NFIC RYR1 CYFIP1 TMC1 PCDH8 UNC93A ZNF729 GNLY ISL2 ANKRD24 AGAP9 OBP2A HPN OR52B4 KIF21B FLG2 SCN3A CLIP4 OR52L1 KMT2A LILRA3 TMEM25 SMG5 SLC6A5 TEX13A MEI4 S1PR1 SLCO2B1 ZNF467 HLA-DQA1 MYH1 OR6X1 CFAP92 CACNA1C FBXO36 CFH TFCP2L1 PIGT PEG3 ST6GAL2 B4GALNT3 VPS53 SLC5A8 PARP9 ZNF479 ATN1 POF1B OR9G4 UGT1A4 TJP3 TMEM176A UBE2NL OVCH1 PDE4B TFB2M NMUR1 ADH1B NFATC3 HYDIN PCDH15 CATSPERG ARPP21 KDM5B LILRB4 PI4KB OR8D1 MUC22 ZNF462 VWDE SLC16A14 SH2D1B KCNQ2 PIGR MOSPD1 EFCAB7 OR56A3 CGB2 MGA F13A1 TXNDC16 TRIP12 TAMM41 CFAP58 COL7A1 OR11H1 CHCT1 GHR USH2A RBM42 GRIN3A LATS1 MAGI1 KCNJ3 CDKAL1 MN1 ZNF43 SLC26A8 CALCRL ZNF627 SV2A HOXA11 XIRP2 ASB9 OR10S1 GRIN2C ADORA1 BCL2L10 MAST3 ZNF737 LYPD8 STK11 ARHGEF11 ACHE KIR3DL2 MYH7 QTGAL GSTM2 BTN1A1 CCZ1 TMEM92 GRB10 MAP4K1 HEATR1 COL3A1 CD2AP GPHRB UTP25 GGNBP2 PANX2 TPSG1 CFHR3 OR2B2 GLG1 ESRRG KIF26B TRIM29 TENT5C HAS1 SAMHD1 LAMA2 TOR1AIP2 ECEL1 SI CFB CEP290 PZP BOC TMEM225 LRTM3 TSPAN12 TRIM49B UBR4 HPSE KCND2 SFI1 MUCL3 KL KIAA1210 CAMSAP2 TEX35 CALCR BSDC1 UROC1 GIMAP6 OR51G1 ZMYND8 PATJ BDKRB2 ROR2 CYP4F3 OR51E1 EEFSEC IRS2 PSG9 PLEKHO1 GIGYF2 PLA2R1 OR4C15 OR2T3 MISP CSMD2 FCAMR GARIN4 ANKRD35 SLC1A7 ACTL7B GPR161 FLG CFAP65 FZR1 ABCA9 OTUD7A TENM2 SNED1 ZDHHC3 COL12A1 CTAGE9 PHF12 OR51F1 PLEKHG2 HSH2D ENAM RNF112 ROBO3 ZNF423 NIBAN1 OR6T1 ZC3H3 C2CD3 CHD6 SERPINE2 PPP1R3A NOD1 MUC16 TAS2R60 ANKRD11 NTRK3 UNC5CL DNAH10 TSPYL6 GAST PPEF2 MGAM ACTC1 MAP3K21 MAGEC1 GALR2 OR56A4 GIN1 LGALS12 NOS1 LASP1 KIR3DL1 FCGR2C BTNL3 NOD2 CACNA1E ZNF407 OR52E6 PSTPIP1 IL1A TMEM132D TECPR1 HSPA12B MYH2 HS3ST6 SORL1 MOV10L1 ZNF610 RGS9 EGF PRKCB GAS2L2 BOLL KCNG4 TMEM156 TRIM46 KIF18B ABHD2 MAGI3 HTR5A INAVA EYS DNAH2 IZUMO3 LSP1 CPNE9 TSGA10 FAT4 NRF1 OR8B4 RORC RBMS2 AAK1 TRRAP VASH2 SLC38A9 KRT9 PCDHA2 DCHS1 SAXO2 BNC1 GOLIM4 SCN1A EPHA7 WDR87 HOXC13 GRIK4 TBX15 PES1 CEP164 WDR93 ACTN2 DISP1 PAPPA HERC4 PAFAH1B2 ARHGAP29 NLRP7 APBA1 DENND1B FHIP1B ASTN1 RBFOX1 DBT CFAP68 MYLK2 CYP2C9 GRIK5 TMC6 CILP2 AOX1 KCNQ3 PDZD2 CRHR2 ANKK1 NPR1 CPSF6 ZNF735 TCHHL1 INMT PUS7L FA2H AHI1 CAPRIN1 HGS TTN GLI2 CD1A KAT2B SEMA4F SALL1 SLC28A1 IGFN1 ODAD4 MMS19 MACC1 DOCK10 TREH RNF157 TEX44 INVS TRIM67 GPR149 NTM SPATA31H1 CXCL16 KCNJ16 ACR ZNF365 CFHR1 TMEM278 XIRP1 CRYBG2 GDA ABCA4 TLK1 EML3 SUPT6H CPT1C NAP1L5 PAPOLG GYS2 TM6SF1 ATP1A2 FBLN7 LMAN1L CSNK1D AP5B1 ANKRD50 UBE3B BTNL9 ATF2 OR2AP1 MVB12B SLC41A1 CPAMD8 SLC6A6 ADCY5 CTAGE15 WASL PPFIA2 SCN11A ADGRB3 PLXNB2 FASN IL20RA CCDC186 TMEM168 NLRP11 OR10K2 FBXO28 MEAK7 KATNAL2 SVOPL CLEC4F PGM1 MIA3 LRP1B EPHB1 SLITRK4 GABPB1 FOXP2 HDC ZNF609 NCAM1 POLR2A JPH2 ABI3BP CACNA1S TLR4 IL36B CDH4 B3GNT3 OR4N2 CDH7 SMCHD1 EFCAB6 TARBP1 IFITM1 EVX2 CDH8 DRC5 CHRM2 LCE1B ST6GALNAC6 SEPTIN3 GOLGA8J CLDN9 MUC2 DUSP8 OR10A3 IK MARCHF10 OR10X1 SYCP2 OR10G4 OR56B4 USP29 NWD1 MAN2C1 PNLDC1 SYNE1 TNC DNAH5 NEK2 APCS CRNKL1 PLOD3 ZNF85 RALGAPA2 LHX6 POU2F3 SIGLEC1 PEG10 RUBCNL SLITRK6 MROH2B RFX8 PCDHA12 ANO3 PARG OR10J5 TTF2 HAMP MUC17 KCNJ5 POM121L12 ZBTB16 GNA15 NF1 PCDHA7 FRAS1 NKX3-2 FCRL5 HK3 USF3 PRR19 KIAA0825 DLX2 ARHGEF5 GJA10 INSL3 TTLL2 NPAP1 CHD2 CCKBR TMEM176B PGBD5 CLTCL1 UBR3 SAXO6 ZNF778 BCAN B4GALNT2 NR3C1 WWP2 ISLR DPYD SPEG CWH43 YWHAZ LAX1 ELOA2 OR9Q2 TNFSF8 MED23 BCL3 TMEM259 KCNJ1 AMELX SRRD VCPKMT ITGA9 SAMSN1 GCSAML ZBTB39 CLHC1 TNN UTRN CACNA1B CNTN5 DGKZ GIMAP8 DDC IVL CRB1 NELFE PRKCE PCLO LRRC45 LRRTM3 DUOX2 PRR36 SNCAIP CHRM3 IL33R WDCP TMPRSS6 HERC2 RNLS SAMD12 MECOM PRPF6 TTC16

Column: oncotarget-10-277-s006.xlsx-j-Gene_refGene
Caption: six clones are differentiated by ten unique groups of genomic alterations (Figure 5A, a–j; **Supplementary Tables 6**)
Genes (1143): DDX52 ITGA9 CACNA1B ZNF536 ADGRB1 EFCAB8 KCNJ2 SI JPH1 INCENP GRM8 PARD3 OR10Q1 CLASP1 PRKCG CA5A KLC3 NPAP1 PAX8 SACS LRRK1 STRA6 DLGAP1 OR5P2 TMEM94 POGZ CDCA2 BLTP1 ATP13A4 ATG16L2 ADGRG4 ANK2 SLC9A9 TRPS1 LRRC4C ZMIZ1 SLIT3 POM121L12 ACSM1 AXIN1 CCDC88B MSN CREB3L3 KRTAP5-7 PRAG1 ZFYVE28 BCAS1 GSTO2 FANCD2 RNF123 RBM47 SPATA31D4 NXF1 PRKD2 LMTK2 PPDPFL FFAR3 ANKRD50 ARHGEF5 ZFHX4 PRPF8 PAPSS1 GNAS ADAMTS18 PDE2A MORC1 AFF2 RUNX1T1 ENTREP3 KLF14 CCDC27 ZNF470 UGT8 ASTN2 ACMSD ST14 SALL3 CFAP54 ACP4 MACC1 PLCB1 CCDC125 ARHGAP19 HCFC1 CD40LG PRSS50 ACKR3 PLCD3 ABCA3 HBE1 KCNN3 EPHA4 ZNF107 LARGE2 BMPR2 NLRP1 FOXD4L5 SIPA1L2 ZNF488 USH2A MMP26 ARHGAP4 NUP210L PLEKHG4B SCN5A TMEM132E DIS3L2 PALMD DDX31 MPV17L TRHR SUZ12 ME3 SLC6A16 ITIH2 SLCO1B3 ATP11B CTNNA3 KIR2DL4 FRAS1 ZFP42 KRT35 CDH20 KANK4 TRIM49C TNXB MEFV THPO POLR1E TAS1R2 F3 USP29 CYP11B1 ZNF816 HTATSF1 TET3 SCN2A TST CMYA5 PANX2 HCFC2 DNAAF19 CHST11 OR9A4 KRT81 CYP2A7 PLCL2 UBE3B FRMD4B ZNF559 GLRB MAGEL2 GP5 IL16 DRD1 RFPL2 CXCL12 IQCF1 FGF19 MUC19 SLC26A8 UGT1A8 MRGPRX2 RP1 SP7 IMPG2 SCG2 DNAH8 CDCP1 GRK1 LACTBL1 STOX2 OR13C4 HERC2 PCDHA6 KIF5A MYO1G HIP1 SCN7A GK2 IL38 FBXO27 INSL3 MS4A8 KLF4 CDH23 TSNARE1 TPM1 CHST15 OR56A4 ESRP2 SLC8B1 TM4SF5 WDR49 ZNF441 DSG2 RNF157 COL13A1 HMCN2 CYBB PKD2L1 ACTC1 DAPL1 ZNF716 NCKAP5 KRT1 DISP3 F8 KCNJ10 TBX3 SMIM23 DLG2 GREB1 GLMP KMT5B AGFG1 SORL1 LAMA5 THSD7B PLIN4 IRAK3 NALF1 FRMD4A SLC30A10 OR51E2 ZNF829 TEX47 SEMA6C ARMC12 PCARE SLC38A11 LZTS3 NLRP5 PPP5C CP MSANTD4 AHDC1 DNAJB14 PLEKHA6 ZDHHC3 OR1L3 PCSK6 ZNF683 CYP4F3 TGM4 SAGE1 AKAP6 TNIK P4HB M1AP WDR6 SLC66A2 FGL2 RP1L1 TBX21 PIP5KL1 ANKRD46 ARHGAP22 HK3 HOXC10 ARHGEF18 KRT32 CBL ASNS UGT2B28 DCDC2C AQP12B SEMA4D SLC7A9 EMSY ADAMTS20 SBNO2 ZNF226 CFTR GRIP2 PGLYRP4 CCDC102A ANO9 TYW1 DOCK3 KCP SLC22A6 FCRL6 CSMD3 FAT3 PIK3R4 AKTIP RNPEP HOXB1 FNDC1 KRTAP9-4 LILRA1 DEPP1 TANC2 SPHKAP KCNJ1 ANO2 EOMES PLEKHG6 PSG11 UBE3C ZNF777 HGF FCHSD1 DNAH9 RASD2 CWF19L2 BCL11B PARK7 SLC10A1 SPTA1 TTC28 SPATA31C1 PCDH7 OR10G8 ARPP21 NOTCH1 SEC16A MUC5B ARHGAP39 KCNC1 E2F5 ZNF675 MOV10L1 ZBED4 DRGX GALNT11 GAL3ST3 MYO18B ANKRD30A UVSSA LRTM3 EFCAB12 TMEM132C GALNT13 PRPS1L1 MEX3B C8orf34 THBD ENTPD5 ACACA LCE2B ZFPM2 CFAP61 HDAC4 MUC22 PIK3C2A SPATA7 NPY5R TRPC7 NOTCH3 GALNT18 SPOCK3 PRDM11 UPF1 ACCSL CCDC74A MED16 OR4A15 CACNB2 OR8H2 HAUS3 LILRA2 KIAA1210 THSD4 OPCML APLNR GOLGA6B SPDYE1 CFHR2 RYR1 ZFPL1 CFAP100 KSR2 UBAP1L PTPRT PCDH15 CDH8 OR6C76 SLC9C1 NUMBL KCNB2 FANCC MYCBPAP MST1R PCDHB7 HIF3A KCNJ16 TAPT1 ITGA2B DNAH6 BCL11A FBRSL1 DTX3 ZNF578 RARRES1 OR4C45 FAM149A MYH14 TIPARP CWH43 DNAH3 ARID5B NDST4 SULF1 GRIK5 OR10K1 MUC4 USP28 NLGN2 KIF4B PARD3B DDIT4L WASHC2C KRT26 ELFN2 NEB WDR81 ACAN CLCNKB OR4D5 OR8K3 RTN3 ZSCAN5A ANGPT1 GARIN5B MFSD6 SPOCK2 GPAM SLC17A8 RPRD2 LCE3A GFRA2 EHD1 ZMYM2 RASL12 SIK3 BRPF1 ADAMTS7 PIDD1 CDCA5 TEX101 NOMO1 FER1L6 OR10S1 COL17A1 BRCA1 OR13C9 SLC25A31 CWC22 RGSL1 PHKA1 OR5B2 FBXO3 TNK2 ZNF729 MAST1 RHPN1 OR51A2 ZNF865 ZSCAN25 DCLK3 PDE11A PSPN POLG ARHGEF17 FREM3 WDR64 GALNT8 RAB11FIP3 P2RX2 SCN1A TCHHL1 ASB16 TNR CAMSAP3 C1S DLGAP2 RBFOX1 DDX54 GRIA1 ILDR2 PI4K2B PRMT2IP CROCC2 AQP6 ATG2A ADGRL2 PLAG1 NAV3 ARHGAP30 TSGA10IP DNAH5 ZFAT VN1R4 UPF3A SLC14A2 LMO7 ZNHIT1 HS3ST1 PRR23A LOXHD1 ABCC6 OR2T27 OR8D1 CYP4X1 TNFRSF10C KLHL22 RIN1 HNF1A IRAG1 PPIA CEACAM16 LRRC3C OR2T33 OR7D4 MYH13 PBX1 NCOR2 MBD5 MMP19 OR10T2 MTMR7 VPS8 ABCA12 PAEP CARNS1 MICAL2 DSG4 INTS6 QTRT2 OR2W3 RTP5 DUS1L KDM3B FAT4 CCT8L2 TLL1 AADACL2 LPAR3 OR52A5 SLC25A52 ENTREP2 VIRMA ARHGAP32 VPS37A DUOXA1 NTRK3 TENM2 PCDHGA11 CPXM1 SERPIND1 MADD PHPT1 SLC7A13 ADH1A CAMSAP1 MROH5 RARS1 CRACDL KRT9 OR56A3 CACNA1E ZNF549 SECTM1 FANCA CEP250 SLC6A20 PCDHGA7 NEXMIF MYH15 OR5AC2 SUN5 ADGRV1 PDE4DIP PROSER1 PSG2 MYH4 CD276 FOLR1 CXCR2 DNAAF4 PUF60 PCDHA8 CELSR3 SFSWAP ATP2B4 DIDO1 ATP2A3 IRAG2 CCR5 ACE NOS1AP SYT13 IFNL1 XIRP2 SLAMF7 KCNV1 RIMBP2 MGAM PCDHB11 COL20A1 ARRB2 TLR9 PCDH12 MAGI1 MSR1 FHIP1A RNASEH2B PMFBP1 CASR RBBP6 ALG11 SLC15A1 OR2G2 WNT4 TUBGCP2 SLC16A3 CFAP74 TRIM43 GABRA3 CDH4 CDHR1 TUT7 LSM14B SPATA31H1 SSUH2 EPPK1 MCF2L MYADML2 XDH ANKRD24 FAM240A PNPLA7 GLP1R DENND4B FKBP5 ACTN4 OR10A5 OR5H15 A2M PCLO DNAH11 SPATA31D1 TXNDC8 PLXNB1 PLSCR5 PWWP2B ZNF317 SPMIP9 SEC22C EGFR NPIPB15 RELT TMC5 UGT1A1 CRTAC1 DGKI PDE4B DCAKD BRD4 WDFY4 WBP2 HCN4 VOPP1 SVOPL GALNT6 HSPG2 DNAAF11 TBC1D4 CSHL1 HYDIN THBS4 KCNA1 NOTCH2 GLYATL1 STXBP3 CDPF1 STOML1 DHX58 CLSTN2 MEX3D LCT CCDC61 ZDBF2 KRT40 FBXW8 MAPK8IP2 CSMD1 VIM IFIT2 STK11IP MYORG SLC8A3 ANK3 KMT2A INSIG2 MLXIP RCOR1 GIMAP8 ZNF285 AHCTF1 LRRN4CL SHD PRRC2B ANK1 MAP4 SLITRK3 TTF1 PIK3C2B HMGCLL1 DACT3 OR2T35 CACNA1A NGLY1 PDE7B ZNF572 GSX1 BEST3 WFDC12 ZNFX1 CCDC60 SULT1C3 ANKRD42 SIRT6 ADH6 WDR87 HSD11B1L C11orf86 TMEM132D SPTBN5 LY9 TMEM89 RAB3B PGAP3 CABLES2 CDH12 PRSS36 SLC37A1 FARP1 SCRN2 PES1 ZBTB39 KCNC2 GPBP1L1 GRB14 PTGER3 VIT KLHDC9 OR6C74 AMBN ITGB7 CCDC185 GNAL HECW1 NKX2-1 AGT TTLL6 ZYX SACK1H OR9G4 SPEG UCP3 MFAP4 DBX1 ARHGAP40 PTH2R DIP2C ATP5PB MAMDC2 BCL6 OBSCN TIA1 FBXL16 AMPD3 STIM1 ACVR1C NCALD FLNB FLRT2 PCDHGC5 ANKRD30B ANPEP OASL GALNT17 PRR29 HEXD SEZ6L TMEM202 NMUR2 POTEF FHIP2B RNF111 KAT6A DNAH10 PHF12 OR13G1 MGAT4C NOLC1 ADAM23 TIGD3 RAPGEF3 TFAP2C GDF10 FCRL3 SMARCC1 TLR4 DSC1 SEC24A TECTA BNC1 ADARB2 KCNC3 TRRAP CAPZA3 DCC FKTN USP15 OR4Q3 TNNI2 OR10J1 SEC14L6 SLIT2 LDLRAD4 RYR3 AICDA KRT17 MTCL2 GTF2IRD1 DDN OR4D1 FRMD1 OR4A5 TNN PKD1 TUB GPC6 P2RX3 ZNF74 OR8S1 ADGRB2 NUP210 OR51I1 NPSR1 VPS9D1 SETD5 MUC16 SLC5A12 RAPH1 XKR6 TTLL10 TOPAZ1 NEU4 PUS1 ULK1 CTNND2 CARMIL2 APOBR C1orf53 PIWIL1 TDRD6 DENND3 C9orf50 CHD7 MYPN GRM7 CD86 OTUD6B COL1A1 MFAP5 PLEKHG2 JPH4 TTN NBEA PCDHB1 STRC TBC1D22A ASXL3 ALLC GALNT5 NTRK2 ATP2B2 OR56A1 CD163 ITIH5 AP4M1 GPR179 PENK ZKSCAN1 KCNG1 RGPD4 ZMYND15 LIF ZNF658 OR51G2 RIMS1 LRP1B ESAM SNX17 GABRA5 VWA5B2 TLR6 TEKTL1 SLC5A7 SNED1 ACSF2 GALR2 OR5H14 DNM3 IRF6 ADAM15 SLC35G4 PRX WSCD2 DNAH2 EXOC4 HTRA3 SPEN ARID5A NWD1 GMIP OR51S1 CFAP299 ASPSCR1 COL7A1 COL5A2 MOB2 TRIM8 POTEM ZAN OR1J4 C10orf71 RBMXL2 GTF3C2 APCDD1L PALLD GPR20 APBB1IP ASIC3 DKK2 RUNDC3A TRANK1 BRI3BP ARHGAP21 CABP2 RELN SEMA7A TET2 ITGA1 TIAM2 JCAD ITGB4 ZNF516 TAF15 PCDH17 BDKRB2 PTK6 XRN1 LTBP1 TP53BP1 CHGB TAS2R40 AHNAK2 LRTM1 KMT2D BRINP1 RAD51AP2 VAV1 TKT NANOG PCDHB3 ZC3H3 DSPP POLR1A SLC6A11 PCDHB6 SLITRK1 AKAP11 XCR1 PAK5 ABCA5 FCGR1A ITGAX LILRA5 KRT18 SRP14 NYAP2 POTED IL5RA OR2M5 KCNK16 POU2F3 PLEC ROBO2 FAM170B ABCC3 COL6A3 GSE1 DNAH1 CHST9 POMZP3 SNX32 SLC45A2 LAMA1 CABP4 ADGRF5 IL1B TACC2 SHANK2 MYO5A TROAP IGDCC3 GRID2 DZIP1 IL24 MOCS1 KRT6A PRKCB FMN2 NPAS1 ANKS1B ANKFY1 CCIN SIGIRR TUBA3D ABCA2 KL ATP10D CCR8 C4orf36 SYN2 ERBB4 LILRB5 DGKK CBLL1 NRXN2 LAMB3 ZBTB46 PTPRM LONRF2 GPR149 ANKRD36 WNT7B SEPTIN4 SCAP NTN4 MYH2 THNSL1 EP400 CENPT SELP PASK PKHD1L1 OR51M1 RIMS3 TESMIN CFAP77 PRKCE ECI1 ABCA4 ENAH APOB CHID1 GLI2 CHRM4 ITGAD PTPRS ALDH3B2 XKR3 ZNF599 PAPPA2 SPI1 CLSPN SPATA31A1 HHLA1 PRKAG2 TNFRSF10D NLRP7 CNTNAP2 CALCRL KRT82 VNN2 DCHS2 OTOF SSC5D MUC12 COL8A2 SPRED1 PLBD2 ZNF804A CCDC191 LMX1A PITPNM3 AP3B2 ATP1A4 LPA PTPRN CCAR2 OR2G6 ATF1 MEP1A ANKRD34C NLRC3 IGF1R UNC13C IL22 MATCAP2 MCOLN2 OLFML2B SYT3 FLRT1 DNHD1 TLE3 SH3RF3 TNNC2 OR5M3 LRP5 ADRA1D CAMKV ADGRA3 EFNA4 STMN2 GPR63 ANKFN1 ANKRD11 VWA3B OR5A1 SIPA1L1 DACT2 ENGASE CDH26 NRG3 SCRN1 PCDH20 TMC1 ST18 KMT2B PIGL PPM1L SCN3A CCKAR FLNA C5
